Source: Rummagene, which extracts columns of genes from supplementary tables. Genes are given as human symbols even where the study used another organism, and not in the table's order.

Genes (1708): PPP1R8, SCGB1A1, NR4A1, SYNPO, ZNF92, GAPDH, OLA1, DDX10, KRTAP19-7, TTC3, SARS2, CYP4X1, PCDH11Y, PCNP, SLC30A3, TSN, ODAM, MRGPRG, ELOVL5, MAPK1IP1L, LRRC45, KRTAP19-6, PAK6, HEPHL1, MYBPC3, NOVA1, ADORA2B, C9orf72, MRPL44, RHEB, GYG2, OSCAR, TUT4, CCR5, TKT, COL4A1, PSME1, CFHR1, BST2, IFT20, TMEM165, NCEH1, NFIA, YWHAG, HCN2, SSU72, HOMER1, IFI16, MIMS2, NGRN, ATP5MJ, IL33, RTKN, CXXC5, VAPB, ZNF224, MTPN, CD33, SEPTIN11, KLF1, IFNL3, MAP3K5, OMA1, BCAM, TIMM23, MBP, WFS1, PEX3, CRCP, CFL1, NAP1L4, TMEM222, PIGQ, SLC2A6, NRN1L, MXD4, PRRC1, TMEM38B, HNF4G, APPL1, QTRT1, KRIT1, TSPAN17, TFAM, IQCF2, LRP11, NREP, GRAP, PRKCI, MICAL2, TPPP3, HYPK, CNTD1, FRMD8, C11orf52, PPP2R5A, PARVG, CD46, SSPN, PPP2R5B, MTA1, MAP3K1, SNRNP40, FRMD4A, MYOZ2, FBLN1, VAC14, CARD14, GCC2, COQ9, KLF15, GFAP, FAM167A, VGLL3, PPP1R12B, CD2BP2, CRY2, CENPQ, ME1, KEAP1, GPX2, HSPB8, RPS24, ESD, SLC35D3, ITGB1BP1, BANP, FTL, SNX29, POP4, ACTR5, TPRG1L, PSMD7, RPS27, PLD3, COX14, PLGLB2, CRTC2, ZNF622, DMD, PGAM1, NOP53, CDHR1, H3-4, ACVRL1, PIAS3, LDHA, XPO4, MAOB, GDI1, SAV1, SOX21, ALDH6A1, CCT3, FOXD3, BORCS6, SPATA21, PCDHA4, SLC38A5, TMEM128, TCEAL5, TMEM147, TSPAN6, CACNA2D3, RSPH1, RPL6, PCDH18, RAET1L, FLNA, MYT1L, PTPRZ1, BABAM1, CDH9, CD81, HDAC1, OR2T2, HSDL2, TNFRSF4, TP53TG3, VAMP1, MAP3K3, PPP2R2A, ZBED1, CTSB, SLC1A7, STRADA, ZNF786, GBP6, TUBA1A, DNTTIP2, SPG21, TAF10, RPS10, CYP7A1, HDAC3, RAPH1, AP1G1, TNRC6A, HNMT, SPANXB1, DSEL, RPS25, AMIGO1, PABPC1, SLC12A9, SLC25A5, SLC25A18, RIGI, COL9A3, MAP2K4, SCN3B, OXA1L, SUPT20H, VAV3, DPP6, RCAN2, ANGPTL4, GZMA, DOCK3, RPL38, RAP1GAP, BAX, ALDOC, NEDD4L, SOD1, CAD, DGCR6, ALG13, CCDC27, DLGAP4, SLC22A3, IFI6, LCE2D, SEPTIN3, UTP14C, IRAG1, CAMK2A, DIRAS2, CHST1, FTCD, NRF1, PCDHGC4, MIER1, FOXB1, TRIM35, SPTBN1, RPL7A, COPS2, ALAS1, PNN, H2AC7, IFITM3, GNAZ, SMIM7, PCMTD2, PBXIP1, DENND10, H6PD, SPG11, ITGA2B, ZNF496, TFB2M, DDX1, IQGAP1, LANCL2, ZNF609, MUC1, TRPV2, PTCH1, ZNF398, NDUFB1, POU6F1, CCDC7, SNRPB, HSD17B11, MPC2, PLSCR1, NOL4, NT5DC2, PDLIM5, POMZP3, VASH1, PLPP2, KRT75, SPIRE1, SLC17A7, OR6C4, STX18, HMGA1, NBR1, STK36, ZNF580, GFRA3, RBM4B, TSPYL4, PPP3R2, CDKL2, ASPHD1, OVGP1, TRPC4AP, KCNH8, ZNF214, PRR14, PABPC3, MYO5A, ARHGEF12, SCN2B, KRTAP9-8, ANP32A, RBM34, WBP4, GRID2IP, RBM19, DENND5A, SRP72, MAMLD1, MT3, VMO1, C2CD5, ZNF337, FAM131C, GRM5, NSF, NPAS2, SAT1, FCN3, AKAP8L, GZMM, DNAJC11, TOM1L2, SLF1, HLTF, NABP2, SNX24, VPS45, C4orf36, LOX, ATP6V1C2, ABHD4, SRSF1, PCLO, AQP4, GDPD5, RTN1, CEP170B, DBI, ADGRL3, MTERF1, SPOCK3, JAM2, PF4, TSPAN32, TRUB2, XKR3, LINGO2, KCNB1, GPR39, MAP4K4, ZNF25, TMEM59L, AMD1, SAXO6, MARCHF6, KDM1A, KRTAP10-5, PSORS1C2, CHRDL2, LMO4, TLE2, SCOC, CBX6, MACO1, NOL11, TSPAN12, JCAD, SERPINB9, PEG10, TMCC2, RAB3GAP1, ALDH7A1, GNB1, RPL21, CPNE7, SLC12A6, RXRG, SEC62, PRAMEF2, MED10, MIGA2, PPIB, HLA-C, ELAVL4, PPIL2, FAXC, PPP4R4, DPP8, NRXN3, HTR2C, DLL1, ZNF598, USP6, CDK17, HAP1, CFAP91, SIRT1, OTOA, PRNP, MTHFD2, CCK, DDAH2, UST, OR8B2, CNOT3, ABCA1, DDX24, HAND2, SOX15, RAB3GAP2, IBTK, COX19, BEX3, EXOSC8, LRRC2, TMEM248, HES7, DNTTIP1, ATP6V1E1, CFAP36, LY6G6C, KIAA1191, RPN1, SREBF1, TAGLN3, LASP1, IFT122, NRSN2, PHACTR2, SLC45A3, ARFGEF3, ACAT1, TIMM8B, SLC2A8, GRIK1, ACOT8, ADHFE1, PDHB, G0S2, SNTB2, PINX1, MPZL1, RPL9, AMELX, LRP8, NRIP3, VAMP4, ING2, PNMA2, CARMIL1, TRIM14, PCDHGB6, CHRM1, EMD, SLC22A13, KRTAP10-1, CARM1, CDK13, EIF5A, SYNE1, KCNH2, ZNF672, POLR2H, ZNF235, RITA1, TUBA4A, STMN2, SLC35E3, MRPS22, SAFB, TMEM150A, ATP6V1B2, PLEKHB1, OR52A5, PEX6, HTR7, UBR3, ZNF354C, ABTB3, LYPD5, MOCOS, CERCAM, RASSF2, HSPA8, MRGPRE, PJA1, MAGED1, TCF7L2, CYB5D2, JMJD4, GHRL, KSR2, SRFBP1, VPS41, C1QB, AKR1C2, PCDHGA10, EIF3M, TAF6L, SESN1, MT2A, FABP5, RNASE3, SCAND1, IHH, HMOX2, DAB2IP, PM20D2, LCE2C, SNAP91, BTRC, OARD1, ARIH2, RPL37A, OR8B4, ORMDL2, CSF2RA, RPS23, RAD50, ATRN, CYP17A1, STRAP, NECAP1, LYPLA1, HNRNPK, TXNDC17, AIP, HECTD1, PGCKA1, RASL10B, DAAM2, TUBA1C, ARF1, AGXT2, HSPA4, MRPS11, PIK3R3, FKBP1A, HNRNPAB, KCNA1, EML4, ADH6, RGS3, CTNNBIP1, LUC7L2, CST3, COX7B, CDC42, RAVER1, FNIP1, MTUS1, H2BW1, TFAP2A, RPL23, OR10S1, ZNF93, MAP4K2, SLC25A27, BHLHE41, BLOC1S5, SLC5A4, AP2B1, ZNF697, ZNF141, BHLHE23, ISG20, MICB, NBPF1, PCDHGA5, RTN4, PCED1A, NCAM1, CBX1, PCNT, NSDHL, CD151, SNRNP25, SMG1, SCT, MESP2, UNC50, RGS2, IFT46, EMP3, PPIA, IZUMO2, FAM168A, OR2G3, OMG, ELL, CYP11B2, BPGM, SMDT1, FRMPD2, RPL3, LYPD3, PLAGL2, BCKDHA, ZSCAN26, TUBB2A, ZFAND3, MAPRE1, RHOC, KRTAP19-2, NEBL, SENP7, SLC3A2, PAIP2B, SPCS2, ITSN2, SPP1, IARS1, RARB, DTX3L, DUSP3, PPP1R12A, FADS3, SMPDL3A, CNST, ENTPD6, TFAP2E, ZDHHC5, JAK1, TRIR, FAM151B, WSB2, ABCE1, RPL7, CNEP1R1, TRPC5, BMP3, CRAT, TMEM52, CDS1, GRAP2, SP100, H2BC14, MT1M, EIF2AK1, ITGA5, DUSP4, BLK, OTOGL, PSG3, SERPINA1, MCRS1, BDNF, INTS11, SSR2, RPS4Y1, NCOR2, TUBA1B, DUSP6, TRPM2, NBEA, NR1H2, CCL21, GJA3, H1-4, IL37, FZD9, STRN4, PPFIA2, AKAP12, FEM1A, PCDHGA12, SCG5, ENTPD4, PSMD3, PNOC, CLDND1, NFIB, CYTH2, FAM120B, LHX6, HPS1, ACTG1, CIROZ, ASB13, SNRNP70, SIGLEC7, FBXO46, SUN2, PDZD11, ADRM1, HTRA1, PPCS, EFNA3, ELF4, CHGB, RPL36, CA10, SPDEF, SPACA1, KRT25, CREB1, ENC1, LIAS, RIMKLA, JRKL, MORC3, CTDNEP1, SULT1C2, ANO9, RXYLT1, OXSR1, CCDC12, MRPL18, PCDHGA11, TONSL, NDUFC2, ZFP57, THBD, PCP4, CNTN4, PSORS1C1, ERCC2, ADCY2, SDF2, ADD2, SMC3, RPS3A, ERC2, GJA9, ZNF486, IL17A, KRT18, NUPR1, STAT1, RPL24, WDR62, PLXNB2, SLC1A2, STOML1, CTNNA1, ATXN2, C10orf95, CEACAM19, ADAM19, PSMB4, MAFA, AAMP, PRKD3, TXNRD1, SRF, RAPGEF1, API5, SETD1B, SLC25A3, STAT3, PCDHGC3, MYH14, ATG3, CCL22, PRCP, C1orf115, SLC2A1, SLC4A10, GADD45B, YTHDC2, ZNF441, DNMT1, EAPP, SLC5A1, AXL, ASTN1, PRKCA, TEX44, RALGAPA1, MAFG, EHMT1, CD5, NMT1, ZFR, ORC5, MIA, SPNS3, PITPNM1, EFHC1, FEN1, SSTR5, UCN, EDARADD, CPA1, IL17RC, LHFPL5, BASP1, PRKAR1B, SP8, PLCXD2, CAAP1, ST7, MAPK9, ABCA2, LRRC15, PODXL, ANAPC16, LYPLAL1, TMEM167B, ACLY, ZDHHC1, SLC7A11, EVI2A, RPL18, TPCN1, HNRNPR, KCNJ6, SNX3, SLC35A4, MTCL1, KLF3, MYO1E, SGPP2, LRP4, TBC1D3C, SLC26A1, SACK1F, RXRB, EIF5, DHX9, ATP5MC3, ZDHHC20, B2M, HABP4, DUX4, SLC39A4, NDUFB7, KCNH5, KCNIP4, ABCB8, DCAF8L1, SYN1, CR1, QSOX1, ZNF77, ANP32E, G3BP2, TMEM107, SUCO, SPATA25, TBC1D14, SRXN1, UCHL1, ABCC11, PRKAR1A, SFTPC, SERPINF1, RBM22, LENG1, KRTCAP3, RASGRP3, MYO9B, NAT10, ZNF470, UROS, UBAP2L, SLC16A10, CGB8, RPL30, CELF3, SCN4A, USP3, ARFGAP1, DYNC2I1, ATF4, MMP17, CRTAC1, CD14, SLC25A21, ATOSB, MFN2, RAD21, SNRPN, VSTM2L, NEIL2, MOV10L1, GNLY, SYS1, RPS2, ELOVL1, SNURF, RNF125, COMMD7, MARS2, FAT2, P2RY14, RTN3, HK3, DBP, BCAP31, SERPINB13, PRDM8, CELSR2, COX7C, BGLAP, NKAPL, TTYH1, ZNF587, MSS51, SLC43A2, GSTM3, OR5M3, CELF2, EBI3, ITGA9, RPRM, CD9, RECK, UBE2V1, PLD4, ANKRD50, CLEC2L, WWC2, PFN2, PSMB9, BIN1, TCEAL7, ATXN7L3, CELF5, JUNB, MYH10, ANKH, TAS2R43, USP47, COG5, ARHGAP1, BTBD8, SH2B1, RBPJ, PRM3, FBXO4, ARPC5, PGLYRP3, CCDC102A, GRIA3, NHP2, TIMP2, TENT2, A4GNT, EIF4A2, CADM4, WDR18, SMAD1, RFNG, MBTPS1, DSG3, NAA35, ZNF579, MAGEC3, MT1F, UNKL, ANKRD28, OGN, RAC2, ZNF76, NEURL1, NPTN, TMEM240, RPL36AL, PHC3, MUC5AC, IQCK, PTPRH, CD8B, SEC23B, SPANXA1, POU4F2, PWP1, RAB3B, H3C12, FZD7, HIP1, SLC25A4, SH3KBP1, ZNF22, TAP2, ADRA1B, B4GALNT1, ELMOD1, ACAN, PRKACB, HDAC9, MRTFB, NECAB1, PAM, N4BP1, FSTL1, VPS39, SPATC1L, SUCLG1, CLMP, TPM4, STIM2, RPS6KA2, RPS12, TNKS, RPA1, CYP26B1, KBTBD11, LARP1, SLC26A7, SLC71A2, CASD1, FAM131A, PELI1, GALNS, ANKRD27, KRT36, TMEM102, CBY2, TBX10, CMTR1, QDPR, PDE4D, KRTAP5-4, HECA, MACROH2A1, KCNQ2, MSI2, ACSBG1, CGB1, TRIM10, NISCH, RP2, C22orf23, VGF, ZNF823, ALOX5, SNAPC2, CYBA, PDCD10, SLC4A8, PPP2CB, KATNB1, AGT, CMAS, ADIPOQ, SEMA4B, RGS13, ABHD17B, C8B, SLCO4A1, UBE2J2, GTF2H5, KLRG1, ARHGEF3, TM9SF2, COX6A1, TDRP, FGF13, ALKBH2, GARIN5B, RPS6KL1, SERPINB1, XRCC6, ALDH5A1, CABLES1, SF3B1, RBM33, NSG1, MAPK1, ZDHHC14, IDUA, CCNL2, STRN, CXXC4, CCT8L2, PPM1K, KLK6, TJP3, IFNGR2, HLA-DRB4, SNAP25, CDC25B, FUCA2, SLCO3A1, ZNF274, ARHGAP30, FTH1, POGK, F2RL2, CEBPZ, FIP1L1, PHLDB2, HECTD2, OGFOD2, CLEC14A, ABI2, ABHD8, EIF4B, ATP5IF1, GPR161, FBXO27, MSANTD4, OSBPL7, WT1, IDH3B, CAV1, TBL1XR1, C1GALT1C1, ATOX1, NRG4, MACF1, SQSTM1, BLOC1S1, HELZ2, NRP2, SI, MTERF4, CCDC63, PNPLA6, CPXM2, BLVRA, IP6K2, IFITM2, TXNDC12, ARNT2, HMGCS1, TNK2, GDPD1, DNHD1, BCL6, GMIP, LHPP, ZP2, PCCB, BYSL, SNRPF, TBL3, GNAS, SLC25A20, SGMS2, CHORDC1, YIPF5, SELL, ITGB6, NUP107, MPI, JPH2, TTYH2, TRIP10, FBXL16, SHISA4, DHPS, WIPF2, KCNJ9, SLC47A1, WEE1, RND3, HECW1, SERINC1, PPP3CC, TSPAN9, HILPDA, UBB, FBLN2, TRIM27, ZNF875, SOX6, SRSF8, CRYAB, SLC25A14, PPFIBP1, TOMM20, RBM47, ELAVL3, TRDMT1, MADCAM1, NME4, FAM117B, SULT1A1, SIX6, EEF1A1, HLA-DQB1, RPS20, SLCO2A1, ZNF653, PODN, FOXK1, EDF1, C6orf163, UBE2E2, TNRC6C, OR2T34, HPRT1, XRCC5, NRTN, HIGD2B, CACNA1A, SLX1B, ZBED4, SCCPDH, PGK1, B4GALNT4, ZNF705A, PPP1R14B, THOC3, SDHA, M6PR, RGS7, FASTKD4, COTL1, DDOST, CDC25A, PDGFA, COBL, PPP1R14A, OR6Q1, BEX1, NPC1, SENP5, SLC25A1, CDK20, KDM3B, NCKIPSD, OTUD7B, IPCEF1, NPB, ACTR3, TRAPPC10, RPL15, ADH4, YKT6, MRPL39, ARHGEF7, SLC38A2, CALR, SOX10, MPRIP, CORO2B, RPLP0, MRPS18A, DHX15, SLC25A37, COLQ, EXT2, XCL2, USP48, UBAP1, BTF3, RPSA, ZBTB20, CBL, CXCR3, AK4, RPS8, GPR19, LSS, ESF1, BCL2L2, RPS19, SGTA, SCARF2, OR5AN1, CNDP1, RPLP2, OAZ1, CSNK2A2, ANKLE2, PGAM5, TM7SF2, IKBKG, RUBCNL, VIM, HSD17B6, TNFAIP6, KRTAP10-12, LSG1, HCRTR1, PTMA, CORO1B, OPCML, NUP50, HOXB9, ARID4A, SASH1, ZNF530, RRP15, CTRB1, IFT70A, HDDC3, C1orf216, AMN, TMEM43, SCYL1, PKP1, DAW1, TOMM22, PLAAT3, PAK1IP1, PTPN21, NPTX1, MDH1, EMILIN1, IFRD2, PGAP1, ATRIP, RIN3, OR1L6, COL4A5, BSCL2, ATP1A2, FLOT1, ASB2, PPM1A, DHDDS, TPT1, SELENOT, FBXO38, RBM25, VCL, ZYX, ARNT, KIF1A, KRTAP10-6, HAMP, PFDN5, IRF2, TBC1D5, C3AR1, RPS11, EPHA2, EAF1, LATS1, GSTT1, HSDL1, DDO, ITGAL, MMP24, PCNX4, UBR7, USP10, LAMTOR3, LBX2, SLC35A2, INTU, SLC35H1, ACSL3, JAK3, CYB5R3, APOL1, SPATA20, KCNJ16, RBM15, SMAD2, CCDC136, TMEM204, SERPING1, ABL1, KDM5C, HNRNPH2, PCNA, SSH1, RAB3A, CGB2, GRK2, CXCR4, PHF10, ZNG1A, NFATC4, PTPRR, BCL3, ADGRF1, SULT2A1, GET1, GPRC5B, TBR1, IL27, SNRPG, PCSK1, PLXNB1, MRPL13, CRX, MAP1B, N4BP2, PNPLA8, SNRPB2, NPSR1, ATP11B, TBC1D8B, FFAR3, BOC, SORBS2, SLC13A4, LSM6, NPY, SMIM43, TMEM255B, ADI1, CAMK2N1, GNB4, THRA, SPAG11B, PIMREG, APOO, TFEB, GJA1, LMF1, RTL6, CLCN1, PARVB, DUSP19, UBXN4, TMEM168, SHE, NUTM2A, ATP1B1, GAD2, SLC6A17, FIBIN, NGDN, FOXG1, GIPC1, PLEKHA7, SEPTIN9, ATAD3B, KDM3A, RC3H2, CSNK2B, MMRN2, LRRC24, IFNLR1, KRTAP5-8, AP3M1, SNCA, LRRC55, SEPSECS, HLA-G, SERP1, TADA1, RNF113A, PTGDS, NKX2-3, TFE3, EPOR, ING4, DUX1, DIPK2A, GCAT, PYROXD1, UCKL1, PIK3CA, TMEM50B, SLC29A1, HELZ, DUSP16, METAP2, NKX2-5, RPS28, CHN1, PLPBP, MFF, AHCYL1, DRC11, PCDHA8, ADAMTS14, DIO3, SKP2, CD320, ELF1, TNFRSF6B, COXFA4, MLLT11, LHX3, LRRC8A, CPA2, H4C8, PNMA6A, CGB5, H1-6, PRMT1, CDKN2D, RNF207, CEP170, GYPA, CXCL13, ANKUB1, TLK2, ABHD2, DAGLA, RPL26, ABRAXAS1, KIF1B, RAB5A, NANOS2, YWHAB, TTYH3, TMEM176B, L3MBTL2, CYP2A7, RPS13, VIRMA, NDUFB8, TMEM170A, TAPT1, SPOCK1, ZNF479, C20orf144, ATP5F1A, SEPHS1, RUNDC3B, ISY1, FKBP2, PTMS, ATIC, KCTD15, SLC6A14, GGN, SMARCAD1, NDNF, TMEM82, KCNK12, POLR2A, NRG2, RIC8B, POU2F1, FRMD3, ADAMTSL1, CCT2, NOS3, COPRS, ATP6V0A4, DEFB124, TMEM117, HIGD1A, RASIP1, TARBP1, ECH1, CEL, MAN2C1, RPS7, CFH, HMX3, TERF1, GTF2F1, IAH1, RPL23A, CHCHD6, TSPAN7, IMPG2, STOML2, CEP162, XPO5, SMG6, CHID1, STRIP2, FASN, ZHX2, ANKIB1, PLEKHG3, PDGFRB, ZNF211, C20orf141, ACTL6B, LAMP2, LCE1C, UPF3A, RGS1, NSFL1C, CHML, FBXO25, KIF17, ABCA3, POLR3D, OLFM1, LEMD1, STXBP1, NOXA1, EPS8, GHR, TUBG1, TSPYL1, FXYD7, CBS, POLQ, OR1D5, MT1E, SLC7A2, GAST, GJD4, HOXD12, METRN, CYP46A1, DCLK1, PRTG, CABP7, CCDC78, BEND4, SMR3A, SPRY2, TCIRG1, PRRT1, HRC, SDHC, RNF40, GNAT1, ABHD14A, SNU13, EEF1AKMT1, IDS, GPRASP1, RPL36A, CABP4, ZYG11B, ABHD17C, GTF2H2, TOP3B, SLC24A3, BRIX1, PTPRA, REPIN1, CALB1, TASP1, PLXNB3, MIEN1, ETFA, CASC3, EIF1B, DCTPP1, MT1G, TMEM132B, ADGRB1, COMMD9, CHTF18, ATM, CLDN15, CLU, FAM107A, CSK, CACNG3, UBAP2, RPS26, ERP29, TAF8, MICA, SLC1A3, TNFRSF21, HOXA2, MPHOSPH10, ST3GAL5, UTF1, CSNK1A1, ZNF607, RBL2, TCEANC2, RPL10L, ADRA1D, CINP, TECR, FHIP2A, YPEL3, PSMG3, WDR74, KLHL28, TBL1Y, GUCA2A, CAPN3, SLC25A19, NAGK, HECTD3, SMIM29, PCDHGB1, HDAC6, GLDN, PRICKLE3, RBP4, IFNA21, FBXO44, TMED10, SPRR2D, LRRK2, SCUBE1, SLC2A13, PIP5K1A, LILRA1, CEBPD, FRYL, UBLCP1, SLC9A3, XKR9, RAB40A, ARMCX3, SLC30A5, SCG3, LPIN2, RPS17, NRAP, FAM117A, SEMA4C, MYO10, WBP2, SERPINA3, CLCN7, FOXP1, MGST1, REM1, DEXI, IFNE, ADAMTS15, CC2D1B
Column: Table_2.XLSX-DEGs_from_each_comparison-GSE44770
Caption: healthy brain samples, and 16,810 DEGs (79.76%) were reported in at least two comparisons (**Supplementary File S2**)  The DEGs from each comparison  Click here for additional data file

Genes (1219): ZNF653, NECTIN1, STK38L, EHMT2, DOK3, UBXN4, ENOX2, METAP2, STK35, C1orf115, RNF24, ARHGAP42, HIBCH, POT1, ZNF322, HECA, KTN1, WBP4, BCKDHB, TAMALIN, SSC4D, MAP3K1, RUNDC3A, DAAM1, FLOT1, BCL6B, ZNF771, TBC1D13, PAOX, VEZF1, METTL14, PTGR2, STUM, CDK5R2, EPOP, CABIN1, ABHD8, RASSF9, PIP5K1A, ABHD17A, SCAF11, MORC4, DNALI1, SMIM10, PCDHB4, ELMOD2, ADAM10, GAREM1, MAGI1, TBL1X, COQ8B, BLOC1S3, L3MBTL1, LGR6, SSR1, GMFB, RIPOR3, MMP24OS, CAST, TATDN2, LIME1, RNF20, PPP1R37, SPPL2A, BPTF, MAPRE1, ZMYND19, SELENOF, GRAMD2B, EPS8L1, CAPS, BNIP3L, ADH4, MARK2, VPS53, IQSEC3, PLEKHF2, ACAP3, SERBP1, SSTR2, SREK1IP1, STAG2, CUL4A, SNX21, KIFC2, REG3A, CACTIN, BNIP2, SRSF3, AAK1, COL21A1, EHD3, MC1R, SLC35F5, LAMP2, SPART, PPP2R5B, IK, ST6GALNAC6, RBM47, ZNRF1, TAF1A, MEX3A, BRSK2, AIMP1, LARP7, HEG1, PVRIG, ARL6IP4, MAP3K20, FBXL19, ID3, FOXN4, ST8SIA5, CAMSAP3, USP2, GAPT, PRDX6, CD59, PRRC2A, SOCS6, SNTB1, RAB10, TMED5, DCUN1D1, RUSC2, GATM, PMM2, CD46, ANP32E, KCNJ4, CEP63, TXLNG, KAT6B, MGRN1, NUMBL, CA11, DCAF16, ZFX, ZNF141, CLN6, ZNF226, NF2, EDC4, JPH3, RABEP2, WLS, CLIP3, SRM, MAML2, CD164, OAS3, UPF3B, NRSN2, SORD, PTK2B, ADGRD2, MAPT, ZNF48, TMX1, RNF44, MTUS1, CCDC117, MAP1A, KLHL27, KCTD17, CELF5, CIZ1, C1orf159, TPI1, NOL6, VCAN, EFCAB14, UBE2M, ZFY, KDM5B, ADD2, EPB41L1, PRPF40A, PCNX3, GOLGA4, MORC2, WDR48, DDX3X, DAGLA, PPM1D, FRMD6, RPH3A, ABCC4, TMTC3, SCAF1, HTT, NOC2L, SEC11C, KCNIP3, ADAM11, TTYH3, ITGB1, SMARCA5, PGM2, MGAT3, TAF6, NEBL, ZBTB34, ACAP2, GFOD2, KCNG1, CFAP97, FAHD2A, DCTN1, TMEM229B, SPARC, PAEP, CFI, SCAI, QSER1, RNF138, ABCC8, CAMTA2, PGAM2, NMD3, ITPRID2, PCGF3, HCFC1, GLRX3, CPLX2, MARCHF6, HMGN5, ANGPT1, SLC16A9, FAABTP, PRELID3B, HBQ1, ALKBH4, GUK1, BHMT2, SUCO, HOXA7, DICER1, TMEM255A, XPA, ZCCHC4, KCNB1, CNTNAP1, MATK, DLG4, CTXN1, PDE2A, TMEM9B, TYW3, ZNF644, ARHGAP5, FBXW7, LDB1, PAK2, FASTK, GPM6B, RAB3A, DDX3Y, AAAS, TRPS1, EI24, BRD7, ARL13B, WDR13, GPAT2, TBC1D22B, HMGN4, CAPN7, MINDY2, DERL3, GALNT1, ADAMTSL2, HSPB8, YIPF6, AP4S1, MED15, DPY19L4, PPP6R1, TPRKB, HMGB1, ZBTB20, UEVLD, CDKN2A, BBS4, COASY, ATCAY, BAIAP2L2, FNDC3A, MTNR1B, FNIP1, FAS, CRTAP, GET4, CENPI, CD84, PHF3, GALNT15, NCK1, NIPBL, GLIPR1, SMC6, CCM2, RPS27L, CABP1, MAPRE3, SNRPE, LSM14B, RAB6B, CLPTM1, FLOT2, TNK2, BNIP3, CCDC59, KDM5D, TRIQK, PPM1A, HAT1, MTERF2, BSN, ADAMTS8, SYDE1, PNN, RSBN1L, BRSK1, SLC35A3, SSBP4, THAP4, EVI5L, NCBP3, TMEM87B, FGD6, CCDC102B, CDKN2AIP, MED1, SYT7, PTER, SKIL, CHRD, GRK6, TIPE1, SLC40A1, SLC35D4, FGF11, RAB23, TMEM132A, LEPROT, AR, OTUD5, COX15, UBE2J2, SWAP70, LMO7, UBE2D1, SNRPG, BFAR, NANOS3, EPN1, EFHD2, IL6ST, RHEBL1, KCNK12, EMSY, RIMS1, SAP30L, EEF1A1, MRTO4, SNX18, RGS11, CLSTN3, PSD, MEF2D, LYPLA1, ABCD3, PKDCC, ATP6V0E1, FAIM2, PITPNC1, ADARB1, ZFHX3, ERBIN, NXPH3, EIF3E, MAP3K10, KIF16B, TNNT1, SLC7A11, EME2, ZNF606, UBAP2L, ABCA1, UBE2O, CLCN5, P2RY8, DRC11, RECQL, STX1A, FSTL4, GASK1B, PLPP1, VPS37A, MAFG, CSDE1, HTR6, KALRN, ANKRD13B, GNG12, MIER3, ATXN7L3, NCOA4, TANK, C5orf63, CDK16, PEX26, ASAH1, SEPTIN3, ARID4B, NLGN2, QKI, ABCC9, CAMKK2, DLG2, MYBL1, TCEA1, PTPA, ZNF148, KPNA4, MKX, CREBRF, SMC3, TNK1, RFX7, LRFN3, UBE2E1, FBXL18, NEDD4L, ETV6, AKR1C1, AGPAT1, ADCK5, SPAG1, ATP5F1D, NEK1, SAV1, PHEX, GALNT7, RCOR2, TAB2, OSTM1, PPFIA4, MAZ, PYGO1, WNT8B, RIMS2, MTFR1, SCYL1, LRRC34, RAB15, NADK2, TVP23B, RAB28, MLXIPL, ATP4B, TGM2, EMX1, PPP6C, MDFIC, LCORL, PMP2, STAC2, CA7, ARSD, PDZD4, ZNF639, MTA3, GSK3A, SUZ12, RASL11B, ZBTB7A, PLAC9, EVI2B, CHD5, OGT, COL23A1, ZNF443, PHKB, PELI2, TECPR1, ZBTB45, SH2B1, IKZF5, MOSPD1, SRI, ALCAM, TOM1L2, ARHGEF15, KLHL20, FXR2, PCYT2, OGFRL1, PARM1, NLN, MYO1B, DMTN, EXOC7, STRN4, THOP1, CAB39L, TRIM54, RBM17, RCL1, FGD4, CCDC40, THRB, SGSM2, IQSEC1, HS6ST3, ID4, RAP1GAP2, NPAS2, ITGA6, RNF208, THPO, FAM171A2, PAPOLA, KCNK10, PGP, ADGRL1, SH3GLB2, CREB1, GCLM, PPFIA3, RNF167, ZBTB10, NPRL2, FAM53C, CYP11B2, MAP1S, PAWR, SRGAP1, C19orf12, RNF19A, SEC11A, WDR1, TLNRD1, KCNC4, EPHA5, GTF2F2, HNMT, FARSB, SYMPK, EYA4, CIBAR1, ARHGEF40, ARMC6, NBPF3, DRAM2, EDEM3, PIK3C3, MAST2, EMC2, SEC62, CBLB, ZCCHC10, TTC9B, STK32C, EIF3A, ATG14, PPP6R2, PLAUR, DAZAP2, CD6, USP34, NKX2-1, EHMT1, NUCB1, DUT, EIF1AY, CYP26B1, HTATSF1, RABEP1, TOLLIP, ZNF335, CASK, CHD9, ZNF677, MRGPRX3, SRRM4, LRRC74A, KLF16, CUL4B, CDCA7, LARP1B, KDM6A, CIMAP3, EXOC5, EVI5, PIERCE2, KCNJ5, LHFPL5, CFAP47, MARK4, CMTR2, PIK3R2, NFATC1, ICAM1, PGRMC2, AZIN2, FKBP8, MYBL2, KRR1, MTMR9, CENPU, KCNAB2, HSD11B1L, LRRK1, SNX5, ZMIZ2, TRAF3, CAT, RPL27A, ACBD5, RIOX2, GOLGA2, CNIH2, KCNH3, PPP4R3B, PRKAR1B, NEURL4, GATA2, TSPAN3, PRPF38A, ZNF43, CD48, B3GNT5, TPMT, HNRNPUL2, KANSL1L, CDC26, COL26A1, SURF2, KCNC3, IBA57, DCAF15, OSGIN2, WNT10B, GYPB, KRT83, KLHL24, TSPAN6, GLIS3, RHOQ, DDR2, SHISA7, PCDHB14, NCKAP5L, SPRED3, CELF3, FXR1, KRIT1, ITGB5, NXPH4, LSM8, RPS11, SH3RF1, BICDL1, DDN, ABHD2, FPGT, NAB1, TCEAL9, TMEM47, SBK1, GXYLT1, ZC3H6, GYG2, NBN, NPM2, SEPTIN10, SLC11A1, ANO10, ACTL8, CLDN6, USP1, RPS6KL1, HECW1, SMARCA1, UBE2J1, SPATA6L, DEK, GTSE1, HERPUD2, ST13, PRTG, PCGF2, SYPL1, SELENOS, IL13RA1, CEP57, SEMA4A, WDR5, COPG1, DDX50, ZMYND11, GNAO1, LPXN, POU3F2, ANO6, KPNA6, BCL7A, LIN7C, VIPR1, RTL5, SREBF2, GBF1, WNK2, SP6, DDX59, SRCIN1, CCDC82, KCNB2, DIO2, FSHB, TUSC2, NFRKB, SH2D3C, LAPTM4A, NXT2, ZNF827, RAB29, POGLUT3, STOML1, BBX, CTBS, LY6D, SFT2D3, UTRN, ZC3H3, KLK12, KDM5A, MRPL19, ZNF521, KLHDC4, NIN, THOC2, RBMS3, PACSIN2, SENP6, SDHD, CEP112, PRRG2, DLGAP4, MYEF2, CPQ, ST8SIA4, OGFR, CD58, SBF1, CALCRL, IFT38, SMC2, MS4A7, ADAP1, LACTB2, VAC14, ARHGAP26, MMEL1, SSPN, SYT12, SPEM1, CCDC85B, PIK3CD, SRD5A2, RAB5B, MYO9A, RNF13, HYOU1, TNRC18, KIAA0513, TM9SF3, ENAH, LIFR, RPP30, ZNF865, CXCL12, ZNF574, TJP2, LY6E, ASPHD1, CPLX1, EPB41, GINS2, ATG13, PIK3CA, RHOF, WDR36, SEZ6L2, NOTUM, BBLN, TAF12, TAOK2, SOHLH1, PIP5K1C, SOX15, BMP2K, RTN4R, PRRX1, RPS6KB1, AKAP4, NAA25, ASXL2, DKKL1, CLUH, R3HDM1, GNA11, ZNF554, SMAD5, WASHC4, HIRA, EHHADH, RPS27A, TMEM123, GRINA, IAH1, NTRK3, DPF3, PLXNA2, ZNF383, SLC6A2, IREB2, FOXE1, BARD1, PML, CACNG3, EIF1AX, DGKZ, FGF1, TNRC6A, DSPP, USP9Y, GPC4, PAIP1, MGME1, NFKB2, UBALD1, SNPH, SH3BGRL, KRT32, ATF1, RASSF8, TSPAN33, TSPOAP1, MIPOL1, DCAF13, HGS, ZMIZ1, MAP3K12, HHAT, LTBP3, DHX40, PRKCZ, PDXK, SEC22B, SLC25A29, RPS23, SLC8A2, MAP3K2, LOXL2, APOBEC3G, MIGA2, HNF4A, ARHGEF6, ZNHIT6, TEX9, ST3GAL3, LMAN1, MANEA, CP, DTNA, PPP1R3F, ZNF541, EPHB4, GABRG1, SLCO2B1, RAB30, DNAJB8, FBXL3, RABL3, EVL, WAC, NSRP1, MAPK8IP3, HOPX, ZNF287, STON2, TMEM121B, SH3BP1, HAUS5, NOL10, CCL28, WDR86, DAB2IP, KCNQ2, RAP2C, RPS4Y1, PIK3C2A, CD109, UBASH3B, RPS4X, FRMD4A, SLC39A8, EXPH5, ANTXR1, PCNX4, TWSG1, PSIP1, PFAS, TSC22D2, WIZ, FNDC8, TRAPPC2L, CACNA1B, BBIP1, GRIN1, ARMC9, ICOSLG, MGAT4C, TCF7L2, E2F4, TEAD1, MKLN1, GRWD1, KCTD1, TMEM168, FAM89B, TRAM1, MFSD12, ZFYVE28, ZDHHC2, ALOX15, CTBP1, MSI2, TSLIG2, ZMYND12, PIGP, DCDC2, PNPLA6, PARD6B, TMED3, BTBD2, SAMD14, CDC42BPA, KNDC1, UFL1, SULT2B1, URI1, RHBDD1, CHPF2, SPTBN4, NUCB2, RIN1, SLC25A22, EXTL1, ACOT8, PBX3, KMT5A, HDLBP, PUDP, ABCG2, PHACTR1, SUCLG2, BEGAIN, VIRMA, SEMA6B, FAM81B, PTTG1IP, SLC25A24, CCDC91, FBXO30, EPS8, CDCP1, SYNPO, IGDCC4, XRCC4, FBXL16, NLGN4Y, CCDC106, USP8, MPP2, STK33, MEIS3, SMARCE1, SLC25A23, RAB3D, GFAP, ARHGAP32, SHISAL1, WAPL, PACSIN1, TRIP11, NHLRC2, TUBGCP6, MAML3, UBXN2A, WWTR1, TXN, RPL31, TLN2, CCNT2, UNC50, ANKIB1, GABPA, RAB40C, VEGFA, PYCR3, FAM149B1, AGRN, PRXL2B, CRACDL, IGFBP7, TLCD5, FBXL5, SNAPC4, SERPINB6, UNC13A, SPX, NUDCD3, ARFIP1, SAXO6, ECHDC1, FXYD7, CRMP1, ZNF680, UTY, ZNF652, PHF6, RHOA, UBL3, MAST3, SMAD9, RBAK, ASIC4, OSBPL9, PPP1R16B, SCP2, GGT7, USP47, PPP1R12C, PARD3B, MAPK8IP2, HAPLN3, GNA13, RSRC2, SLC49A4, SLC36A1, DCP1B, LCA5, CPNE5, PKN2, METTL26, FAM120A, PLA2G12A, SLC9A9, CPM, TMEM151B, TRIM3, SKIC3, ADH5, CAV2, HSPD1, FUBP3, NEDD1, IFT74, ATF5, HPS3, CDC42, IQGAP2, CLNS1A, PPFIA1, TLR4, PDX1, COBLL1, CCIN, INTS9, ANKRD44, RASSF3, CCDC71, CDC73, FBXO8, GPBP1, NCS1, PRDX1, STIMATE, PTPN23, CTBP2, PLAAT5, ELMO1, CCDC163, DEAF1, SMC5, DNAJC21, MBNL1, CWF19L2, SLC30A6, TMEM14C, IDH3G, PRKCH, TMPO, SPHK2, PRRT2, CHD3, RBFOX3, KIF1A, ZNF337, BKGD, CACNB1, MICALL2, NAP1L1, SRSF10, RCBTB1, AP2A1, SAMD8, NAPEPLD, MPPED1, GPR173, BHLHE41, ZNF787, USP53, TP53INP1, BBS9, GPR34, ACADM, RNF151, LPIN3, MYPOP, ABCF2, ARL6IP6, LMO4, PRCP, MAOB, FBXL4, RDX, ARHGAP12, SMIM15, PHYHIP, HADH, MAPK11, ASB6, EIF2D, GFPT2, ASIC2, DLGAP3, TMF1, NPM1, APBA3, BTBD6, MLF1, CNTN6, CAMK2N1, KDM2A, IQCK, OPCML, ESCO1, AJM1, ESD, DLGAP2, TWF2, RPL18, ABHD5, DIO3, ZC3H14, OTUD6B, AQP4, ITPR2, ZFP36L1, TINCR, UBA3, PIMREG, KCNN1, PPP1R9B, CDC42SE1, RO60, AGAP2, SETMAR, LZTS1, MIB1, ANTXR2, PNPLA4, CARMIL1, CHRNA6, EPOR, BAD, TYSND1, TMEM132C, YY1, CETN3, MED16, HAUS1, ZFPM1, PNPLA3, HSPE1, GPRC5C, TBC1D25, ZBTB41, ATF6, MSRB3, MEGF10, KIAA1217, SPTBN2, EPO, USP16, YES1, TNPO2, ERLIN2, ESF1, TBX6, ASF1A, ZNF282, IQSEC2
Column: Table_2.XLSX-DEGs_from_each_comparison-GSE84422_Amygdala
Caption: healthy brain samples, and 16,810 DEGs (79.76%) were reported in at least two comparisons (**Supplementary File S2**)  The DEGs from each comparison  Click here for additional data file

Genes (9): ID4, SLC4A4, NEBL, CYBRD1, TRPS1, AQP4, BTN3A2, TMEM47, CPED1
Column: Table_2.XLSX-DEGs_from_each_comparison-GSE84422_Nucleus_accumbens
Caption: healthy brain samples, and 16,810 DEGs (79.76%) were reported in at least two comparisons (**Supplementary File S2**)  The DEGs from each comparison  Click here for additional data file

Genes (35): RHOQ, AP1S2, MINDY2, WAC, URI1, KCTD12, RDX, ZMYND11, EDNRB, ANP32A, EDEM3, VCAN, TSPAN3, TMEM47, ALCAM, BUB3, UGT8, DLC1, CRK, WSB1, PLPBP, CALU, MPDZ, RIOK3, VAMP3, SF3A2, SCARB2, ENSA, CNOT8, UBE2D3, RGS5, CPNE3, ASAP1, RNF13, TJP1
Column: Table_2.XLSX-DEGs_from_each_comparison-GSE84422_96_Prefrontal_cortex
Caption: healthy brain samples, and 16,810 DEGs (79.76%) were reported in at least two comparisons (**Supplementary File S2**)  The DEGs from each comparison  Click here for additional data file

Genes (30): GAB1, SPTLC2, ABHD14B, ERMN, DOCK5, MOB3B, NCAM1, MTCL2, ZBTB37, IGSF11, RTKN, PLEKHH1, HHIP, FAM107B, USP54, BOK, SELENOS, SASH1, SOX8, METTL17, B3GAT2, SSPN, NFIC, LDLRAD3, KIF13A, PSEN1, VANGL2, IGDCC4, SFRP2, SLC16A9
Column: Table_2.XLSX-DEGs_from_each_comparison-GSE84422_97_Inferior_temporal_gyrus
Caption: healthy brain samples, and 16,810 DEGs (79.76%) were reported in at least two comparisons (**Supplementary File S2**)  The DEGs from each comparison  Click here for additional data file

Genes (568): SCG3, SCAI, APBA2, NBPF9, BZW2, PHF24, MYT1L, DYNC1H1, WIPF3, RUVBL2, CYTH3, ST6GALNAC5, CFAP36, PSMF1, RAP1GDS1, ERCC2, ITPRID2, MAEA, U2AF1, TSPAN7, C3orf80, AP2A1, CASTOR2, NPTX2, CDNF, HOPX, NUAK1, GDAP1L1, WEE1, PARD3B, ELMO2, KIAA0513, ALDOA, GFRA2, COPS4, CLSTN3, HCN1, HPRT1, RNF26, KGD4, PMM1, PFKP, KCNK10, APBB1, SLC26A5, SLC4A3, H3-3B, ORAI2, ARK2C, ATP13A2, COL21A1, MRPS11, NDFIP2, CKMT1B, PSMD8, SLC6A17, HECW2, GLRB, KIAA1549L, FIBP, PTPRT, ECM2, CDYL2, ARNT2, PLCE1, ATG9A, CAP2, C9orf43, SEPTIN3, TIAM2, HSPB8, ANTXR2, VTA1, HMOX2, WASL, GABRA1, CAPS, CPEB3, COLEC12, RB1CC1, ANKRD39, SNAP25, SLC25A44, MRPL37, GABRA5, HNRNPU, SRSF11, CCDC92, WSB2, FUBP3, NUDT14, SYT7, GNAO1, LINGO3, PLXNA4, TMEM63B, PRICKLE2, IQSEC1, UBE2W, DNM1, AR, GZMK, OR14I1, HS6ST3, IL36R, TNFAIP1, P2RX1, ATP6V1E1, KCTD1, PTPN3, SEMA4F, PPME1, GABARAPL1, ADGRA3, CEP41, TRNP1, LARGE1, IPCEF1, OAZ1, CNPY1, CNGA3, RASL10A, SNTB1, UBE2T, KLRC3, ZNF365, PGAM2, TAFA1, LAMA4, CYRIA, NEUROD6, ANXA6, PDPK1, SYT5, PDE2A, CLIP3, MMP17, OXCT1, MRPS2, KMT2A, GGA3, TOLLIP, NEU1, FERRY3, ARID2, KCNQ3, ADGRB2, EEF1A2, NECAB1, EIF4G3, NCALD, ELAVL4, CRACDL, POM121, TMSB10, MRPS7, GABBR2, KCNAB2, LHX2, VAMP2, ACOT8, CAPN1, PORCN, LMTK2, PPP3R1, ATP2B3, DCTN1, SYN1, AHNAK2, DAGLA, SYT1, DCAF11, COPG1, YDJC, KRT222, EGF, ZMAT4, SYNGR1, OLFM1, LIPH, FABP3, SLC6A7, CARNMT1, PTPRN2, HNRNPA1, POLR1D, SMAP2, KATNB1, PGAP4, RASAL2, EFTUD2, ST8SIA5, SLC36A1, PRAF2, C12orf43, HERC6, PELI3, PREP, DNHD1, TJP2, CACNG3, NDUFV2, RADX, SEZ6L2, TSPAN5, ATP6V0D1, RGS7BP, UQCRH, MAPK9, PPP2R2C, KCNJ6, PIRT, STMN2, YWHAG, MLLT11, CCDC190, C14orf132, ANK2, REPS2, FKBP1A, ATP2B2, SGSM1, TOMM22, BSCL2, SMG7, TLN2, RIC8A, POC1B-GALNT4, NRN1, PTPRN, ZNF574, AP1S1, CCT3, NCDN, CAMK1D, UBL4A, PDK3, LY6E, LNX1, DNAJC28, TOM1L1, SEM1, FMO2, PIN1, SLC45A4, DSTN, FXYD7, HTR5A, OXR1, MAP3K20, PRKCD, PLXNA2, NDUFA2, NLK, KRTCAP3, PARM1, GAS7, KCNA2, HK1, AP2A2, NCS1, DCLK1, GDAP1, FNDC5, TRAM1, SCG5, DLGAP1, SYNGR3, KIF1A, PDK2, ZER1, MAPK8IP3, PGAM1, NACC1, MGST3, HPCA, MAD2L1BP, FAR2, GOT2, ZNF649, MYG1, SHC3, SERPINF1, REEP2, BBLN, PELI1, ATP6V1G2, CES1, LIFR, ATCAY, RGS7, WSB1, KCNMA1, NRSN2, DUSP3, ATP5MK, KIAA1191, CFL1, PITHD1, FAM171A2, GOLIM4, RAB15, VSTM2L, ATP5PF, SCAMP5, GRIN2A, BBS7, NEDD4L, CORO2B, CNIH2, PHACTR1, JAZF1, SULT4A1, TMEM59L, ADAM11, RALYL, SPRED2, MATN2, ADD2, RNFT2, CCDC124, RUNDC1, ISCA1, EHD3, PAK1, KCNK1, ADAMTSL3, TAF6, DCTN2, TMEM255A, LMO4, CDK16, MLF2, LUC7L3, CHRNB2, GALNT17, THOC5, SUCLG1, DRP2, KCND3, RIMBP2, LRAT, MDH1, NAPA, KNSTRN, CNRIP1, FKBP8, STXBP1, ARHGDIG, SLC17A7, TGFBRAP1, SFXN3, MAP7D2, CLK1, NDRG3, RASSF8, MYO5A, PKM, TOMM20, CA5B, NMT1, B4GAT1, PRKAB2, UNC5A, DOC2A, STS, PRKCB, ZNRD2, AP2S1, CCT4, TUBB2A, GSK3A, HTT, CHP1, AP1M1, PTPN4, RAB3A, LRRC2, ADCY3, AACS, STOML2, SATB1, ZNF599, SPRED1, ST6GALNAC2, FAM216A, RAB6A, GFUS, TTPAL, RAB6B, CEP15, RAB27B, SSX2IP, CEND1, TMEM268, LBR, SYT11, ADARB1, UBE2E3, GPR162, MRPS18A, CFLAR, ARL15, VAPB, NDUFB3, RIT2, AFF3, PRRX1, DMAC2, ATP6V0C, VCAM1, TMEM183A, MRPL45, MYH10, TPI1, STRBP, LRPAP1, NRSN1, CACNB1, TAGLN3, CRTAP, IP6K1, UTP4, TTC9B, NMRK1, AP3B2, UBR7, FBXO31, RTN4RL1, EFNA3, DPP4, CD109, SLC7A14, TMOD2, STX1B, INPP5A, SPTBN2, NEFH, ATP5MF, UXS1, CPT1C, LINGO1, ASPDH, LDB2, CHRM1, KIF3B, NBPF8, L1CAM, ABCA3, PSAT1, UQCR10, CCNDBP1, INPP4A, SERPINI2, SSPN, HNRNPA2B1, DNAJC6, KHDRBS3, PCSK1, MAPK10, EPB41L3, ZSWIM1, CMIP, GALNT15, ATP6V1F, MANEAL, BASP1, RPH3A, HCN2, SLC1A2, MAST3, RNF157, MICAL2, CCNC, ARPC4, BNIP3, DIPK1B, SYP, TWF2, SPX, BSN, ZNF385B, PID1, GNG3, UNC13A, NOLC1, BEND5, SV2B, AAK1, ARHGEF10, UQCRHL, ENC1, MAP1B, RIMS1, NPTXR, SLC25A22, CPLX1, PFDN1, RIPOR1, SYNM, NETO1, ARRDC4, STX1A, KRABD4, DPF1, CNST, MSC, LSM3, UBE2O, PGBD5, PGAM4, EPHA4, CAMK1G, CMSS1, KIFBP, CDKL5, UTRN, THRB, SDAD1, SLC7A11, REEP1, AEBP1, BRINP1, TUT4, SLC35F1, RUNDC3A, PPP1R11, PHYHD1, BEND6, RGS4, MAP1A, SERPINA5, PLD3, CCKBR, MAP1S, PPP2R1A, TOM1L2, NME1, DOP1B, NMNAT2, ATP1A3, USP5, SMYD2, KRABD5, ATP5MJ, RND2, PRKCZ, NEFL, THY1, WBP2, MAN1A1, TLE1, HCAR2, ENPP5, GABRG2, WASF1, PMF1, MED24, GHR, POGLUT3, ANTXR1, AP3D1, BCL11A, CLPTM1, SERF1B, SLC35F5, EFR3B, VAC14
Column: Table_2.XLSX-DEGs_from_each_comparison-GSE36980_HIP
Caption: healthy brain samples, and 16,810 DEGs (79.76%) were reported in at least two comparisons (**Supplementary File S2**)  The DEGs from each comparison  Click here for additional data file

Paper: PMC7083177 (part 4 of 5)
